Gene lists read by software from the paper's tables and supplementary files (Rummagene). Names were converted to human gene symbols, whatever the organism studied; row order is not kept.

Genes (22): PDGFRA, EGFR, NF1, MYC, GLI1, TP53, SOX2, PTPN11, FGFR3, KIT, PIK3CA, TET2, ASXL1, BRAF, PIK3C2B, RB1, HGF, KDR, ATRX, SETD2, PTEN, H3-3A
Column: v1.xml-Table_3-Adult_Diffuse_Midline_Glioma_and_non-midline_High-grade_glioma_IDH_H3_K27M_WT_genetic_differences

Paper: PMC7748263
